Paper: PMC11079511
Gene lists read by software from the paper's tables and supplementary files (Rummagene). Names were converted to human gene symbols, whatever the organism studied; row order is not kept.

Column: ir-2023-00162-Supplementary-Table-1.pdf-0-Gene_symbol
Genes (41): ASCL2, BMP4, CCL20, CDH3, CEMIP, CGREF1, CLIC3, COL11A1, CST2, CXCL1, DEFA5, DPEP1, ERCC6L, ETV4, EXOSC7, FSBP, GDF15, INHBA, KCNQ1, LCN2, LY75, MMP1, MMP7, MSLN, NETO2, NMU, NQO1, PAWR, PITX2, PRR7, PSIP1, REG3A, RNF43, S100P, SMARCA1, SPINK4, TACSTD2, TM4SF20, TNFSF11, TRAK1, TRIB3

Column: ir-2023-00162-Supplementary-Table-1.pdf-1-CXCL3
Genes (41): AREG, CADPS, CBLC, CBX8, CEP55, CKS2, COL1A1, COL7A1, CRIPTO3, DUSP4, EFNA4, ESM1, EZH2, FABP6, FERMT1, GPX2, H2BC11, IL2, IL20RA, IL27RA, KIF20A, LIMK1, LRFN4, LYZ, MATN3, MELK, NFE2L3, NOX1, PDZK1IP1, POU5F1B, PRR5, PTK7, PUS7, RHBDF2, RRM2, RRP9, SOX4, SOX9, STK38, SULT1C2, UBD

Column: ir-2023-00162-Supplementary-Table-1.pdf-2-ADGRG1
Genes (42): ANOS1, APOBEC1, ATP9A, BACE2, BUB1B, CDC20, CDC25B, CELSR1, CSNK1E, CXADR, DDC, ECT2, ELMO3, EPHB2, FANCF, FCF1, GPR35, GTF2IRD1, HILPDA, HMGA1, IFITM1, KRT36, LAMC2, LRP8, MARCKSL1, MDK, MIF, MSX2, MTHFD2, NCAPG, PARPBP, PATJ, PDE4A, PTK6, RALA, RFWD3, RPIA, S100A11, TACC3, TOP2A, TPX2, TRIM31

Column: ir-2023-00162-Supplementary-Table-1.pdf-3-LEF1
Genes (40): ADAM12, BOLA2B, CAMSAP1, CAPG, CDK1, CEMIP2, CENPE, CENPF, DBF4, E2F5, ENC1, ENGASE, EPHB3, FUT4, GALNT6, GINS1, GRHL2, H2AC8, IGF2BP2, ITGA2, KRT18, MICB, MKI67, MMP10, MMP11, MNX1, NDC80, PAFAH1B3, PERP, PIK3C2B, PLCB3, PSMG1, SFRP4, SHCBP1, TMC5, TRABD, TRIM29, TTK, USH1C, ZNF217

Column: ir-2023-00162-Supplementary-Table-1.pdf-4-VIL1
Genes (42): AMMECR1, AP1G2, BIK, CCNE1, CDH1, EVPL, FXYD5, GGCT, GSPT1, GSTP1, IFT140, INTS7, KIF14, KLF5, LRP4, LRRC37A2, MAD2L1, MAPK13, MEST, MYO10, NDUFC2, NME1, NUAK2, OSBPL3, PAQR4, PKM, PKP3, POF1B, PPM1H, PRR15L, RECQL4, RPA3, SEMA3F, SIM2, SPAG1, TCF7, TGIF1, TRIM24, UBE2C, WDR43, YEATS4, ZBTB1

Column: ir-2023-00162-Supplementary-Table-1.pdf-5-ARID4B
Genes (40): ACSL5, AP1S1, BZW2, CAMKMT, CARD10, CD24, CELSR3, CENPN, CHEK1, CKAP2, EZR, FAT1, GATA6, GEMIN4, GTF3A, HAUS6, HS3ST1, ITGA6, KIF18B, LAMP3, LGR5, MRE11, MYCL, MYO6, NUP155, NUP62CL, PITX1, POU2F3, PUS1, RAB25, RBL1, RFC3, RYR1, SH2D3A, STX3, TMEM132A, TNFRSF10B, UBE2S, XYLT2, ZNF184

Column: ir-2023-00162-Supplementary-Table-1.pdf-6-CBX3
Genes (42): ADAP1, ALDH3A2, ASPA, AURKA, CAV2, CLIC2, DST, DUSP3, EIF5, EPHX1, EPOR, FUT5, GAS2L1, INPP5A, KAT2B, KCNAB1, KPNA2, LRRC8E, LTBP2, MAF, MAFB, MARCO, MSR1, MTMR9, MXI1, PCDH9, PCYOX1, PDCD2, PDZD8, PJA2, PPAT, PTP4A1, PTTG1, RAI2, RGL1, SMC1A, TBC1D2, TGS1, TIAM1, TTC28, VAMP1, WASF1

Column: ir-2023-00162-Supplementary-Table-1.pdf-7-KPNA6
Genes (41): ABCA1, ABHD8, ADH5, AHNAK, AXL, BCL6, C3, CALM1, CCL15, CFLAR, CLDN5, CLGN, CLIP3, CREM, DPYD, FCGR2B, FGFR1, FKBP5, FOXN3, GABARAPL1, GYPC, KCNK3, KIF5C, MMRN1, NDRG2, OLFM1, OMD, PARVA, PIK3R1, PLCL2, PLPP1, PRNP, RECK, RHOQ, SCPEP1, SETBP1, SH3BP5, ST3GAL6, STAT3, TRPC6, UGP2

Column: ir-2023-00162-Supplementary-Table-1.pdf-8-SCARB2
Genes (43): AOX1, AP1S2, BBIP1, CHGA, CSF1R, DLC1, DNAJB5, EPM2A, FAS, FGF2, FGF9, FNBP1, FOXO1, FYN, GAP43, GREM2, HSPA6, IGF1, IL11RA, KLF11, LGI1, LIMS2, MT4, NID1, NR3C1, NSG2, P3H2, PEG3, PPARGC1A, PTPRC, QKI, RCAN1, RDX, SCG5, SST, STAB1, STARD13, STK17A, TMEM47, TMOD1, TRPC1, TSC22D3, ZNF135

Column: ir-2023-00162-Supplementary-Table-1.pdf-9-PTGER3
Genes (42): AAK1, ABCA6, ADAMTSL3, AIF1, BEX4, CACNB2, CALY, CAND2, CBX7, CD14, CFH, CFHR1, CITED2, CLU, CNR1, CPVL, DMD, DTNA, ENPP2, FERMT2, FN1, FOLR2, GAS1, IL6R, IL6ST, JAM2, LEPROT, LILRB5, NAP1L2, PCDH7, PDE2A, PPP1R12B, SCG2, SPART, SYNE1, TGFBR3, TSPAN7, USP12, ZBTB16, ZFPM2, ZNF331, ZSCAN18

Column: ir-2023-00162-Supplementary-Table-1.pdf-10-CALD1
Genes (43): ACACB, AGTR1, ANK2, C1QA, C1QB, CAP2, CAVIN2, CCDC69, CD33, CEBPD, COL21A1, COL6A1, DCN, EPHA7, FGFR2, FGL2, FXYD1, GADD45B, GHR, HBD, HLF, KLF9, LAMA2, LMOD1, MS4A4A, MT1E, MT1G, MT1X, MT2A, MYOT, NPY1R, PCOLCE2, PLN, PLPP3, PRELP, PTN, REEP1, SOCS2, SRPX, TMT1A, TOR1AIP1, VIP, ZEB1

Column: ir-2023-00162-Supplementary-Table-1.pdf-11-VSIG4
Genes (37): ABCA8, ADH1B, ATP1A2, BCHE, C7, CA1, CA2, CD163, CD36, CDH19, CPM, CXCL12, DUSP1, DYNC1I1, FABP4, FHL1, GCG, GPM6B, GPX3, HBA2, HBB, LYVE1, MMP28, MRC1, MT1M, MYH11, PDK4, PLP1, PYY, RERGL, SCNN1B, SFRP1, SORBS2, SSBP2, TMEM100, TNXB, ZG16

Column: ir-2023-00162-Supplementary-Table-2.pdf-0-Gene_symbol
Genes (42): ASCL2, BMP4, CADPS, CCL20, CDH3, CEMIP, CGREF1, CKS2, CLIC3, COL11A1, CST2, CXCL1, CXCL3, DEFA5, DPEP1, ERCC6L, ESM1, ETV4, FSBP, GDF15, IL20RA, INHBA, KCNQ1, LCN2, LYZ, MMP1, MMP7, MSLN, NETO2, NMU, NQO1, PITX2, PRR7, REG3A, RNF43, S100P, SOX9, TACSTD2, TM4SF20, TNFSF11, TRIB3, UBD

Column: ir-2023-00162-Supplementary-Table-2.pdf-1-TDGF1P3
Genes (41): ADGRG1, ANOS1, APOBEC1, AREG, CBLC, CBX8, CEP55, COL1A1, COL7A1, CXADR, DUSP4, EFNA4, EZH2, FABP6, FCF1, FERMT1, GPX2, H2BC11, IL2, IL27RA, KIF20A, LIMK1, LRFN4, MARCKSL1, MATN3, MELK, NFE2L3, NOX1, PATJ, PDZK1IP1, POU5F1B, PRR5, PTK7, PUS7, RFWD3, RHBDF2, RRM2, RRP9, SOX4, STK38, SULT1C2

Column: ir-2023-00162-Supplementary-Table-2.pdf-2-HMGA1
Genes (42): ATP9A, BACE2, BUB1B, CAMSAP1, CAPG, CDC20, CDC25B, CELSR1, CENPE, CSNK1E, DDC, ECT2, ELMO3, EPHB2, FANCF, FUT4, GPR35, GTF2IRD1, HILPDA, IFITM1, KRT18, KRT36, LAMC2, LEF1, LRP8, MDK, MIF, MNX1, MSX2, MTHFD2, NCAPG, PARPBP, PDE4A, PTK6, RALA, RPIA, S100A11, TACC3, TOP2A, TPX2, TRIM29, TRIM31

Column: ir-2023-00162-Supplementary-Table-2.pdf-3-PERP
Genes (40): ADAM12, BOLA2B, CCNE1, CDK1, CEMIP2, CENPF, DBF4, E2F5, ENC1, ENGASE, EPHB3, GALNT6, GGCT, GINS1, GRHL2, GSTP1, H2AC8, IGF2BP2, INTS7, ITGA2, MICB, MKI67, MMP10, MMP11, NDC80, PAFAH1B3, PIK3C2B, PLCB3, PPM1H, PRR15L, PSMG1, SFRP4, SHCBP1, TMC5, TRABD, TTK, USH1C, VIL1, WDR43, ZNF217

Column: ir-2023-00162-Supplementary-Table-2.pdf-4-MEST
Genes (42): AMMECR1, AP1G2, AP1S1, ARID4B, BIK, CARD10, CD24, CDH1, EVPL, FXYD5, GSPT1, IFT140, KIF14, KLF5, LRP4, LRRC37A2, MAD2L1, MAPK13, MYO10, NDUFC2, NME1, NUAK2, OSBPL3, PAQR4, PITX1, PKM, PKP3, POF1B, RAB25, RECQL4, RPA3, RYR1, SEMA3F, SIM2, SPAG1, TCF7, TGIF1, TNFRSF10B, TRIM24, UBE2C, YEATS4, ZBTB1

Column: ir-2023-00162-Supplementary-Table-2.pdf-5-RFC3
Genes (40): ACSL5, ADAP1, AURKA, BZW2, CAMKMT, CBX3, CELSR3, CENPN, CHEK1, CKAP2, EZR, FAT1, GATA6, GEMIN4, GTF3A, HAUS6, HS3ST1, ITGA6, KIF18B, LAMP3, LGR5, LRRC8E, MRE11, MYCL, MYO6, NUP155, NUP62CL, PDCD2, POU2F3, PPAT, PTTG1, PUS1, RBL1, SH2D3A, STX3, TGS1, TMEM132A, UBE2S, XYLT2, ZNF184

Column: ir-2023-00162-Supplementary-Table-2.pdf-7-Gene_symbol; ir-2023-00162-Supplementary-Table-3.pdf-1-Gene_symbol
Genes (40): ABHD8, AHNAK, ALDH3A2, ASPA, CAV2, CFLAR, CLIC2, DST, DUSP3, EIF5, EPHX1, FCGR2B, FUT5, GAS2L1, INPP5A, KAT2B, KCNAB1, KCNK3, KPNA6, MAF, MAFB, MARCO, MSR1, MTMR9, MXI1, PCDH9, PCYOX1, PIK3R1, PJA2, PRNP, PTP4A1, RAI2, RGL1, SCPEP1, SMC1A, TIAM1, TTC28, UGP2, VAMP1, WASF1

Column: ir-2023-00162-Supplementary-Table-3.pdf-2-C3
Genes (42): ABCA1, ADH5, AOX1, AP1S2, AXL, BCL6, CALM1, CCL15, CLDN5, CLGN, CLIP3, CREM, DPYD, FAS, FGFR1, FKBP5, FOXN3, FOXO1, FYN, GABARAPL1, GYPC, KIF5C, KLF11, MMRN1, NDRG2, NSG2, OLFM1, OMD, PARVA, PLCL2, PLPP1, PPARGC1A, RCAN1, RECK, RHOQ, SCARB2, SETBP1, SH3BP5, ST3GAL6, STAT3, TRPC1, TRPC6

Column: ir-2023-00162-Supplementary-Table-3.pdf-3-STAB1
Genes (43): ABCA6, BBIP1, CFHR1, CHGA, CPVL, CSF1R, DLC1, DNAJB5, DTNA, ENPP2, EPM2A, FGF2, FGF9, FN1, FNBP1, GAP43, GREM2, HSPA6, IGF1, IL11RA, JAM2, LGI1, LIMS2, MT4, NID1, NR3C1, P3H2, PEG3, PTGER3, PTPRC, QKI, RDX, SCG2, SCG5, SST, STARD13, STK17A, TGFBR3, TMEM47, TMOD1, TSC22D3, ZNF135, ZSCAN18

Column: ir-2023-00162-Supplementary-Table-3.pdf-4-PDE2A
Genes (42): AAK1, ACACB, ADAMTSL3, AGTR1, AIF1, BEX4, CACNB2, CALD1, CALY, CAND2, CBX7, CCDC69, CD14, CD33, CFH, CITED2, CLU, CNR1, DMD, FERMT2, FOLR2, GAS1, GHR, HBD, IL6R, IL6ST, LAMA2, LEPROT, LILRB5, NAP1L2, PCDH7, PLPP3, PPP1R12B, SOCS2, SPART, SYNE1, TSPAN7, USP12, ZBTB16, ZEB1, ZFPM2, ZNF331

Column: ir-2023-00162-Supplementary-Table-3.pdf-5-C1QA
Genes (43): ANK2, ATP1A2, C1QB, CAP2, CAVIN2, CD163, CD36, CEBPD, COL21A1, COL6A1, DCN, DYNC1I1, EPHA7, FGFR2, FGL2, FXYD1, GADD45B, HLF, KLF9, LMOD1, MMP28, MS4A4A, MT1E, MT1G, MT1X, MT2A, MYOT, NPY1R, PCOLCE2, PDK4, PLN, PRELP, PTN, REEP1, SCNN1B, SORBS2, SRPX, SSBP2, TMEM100, TMT1A, TOR1AIP1, VIP, VSIG4
